Paper: PMC10663195
Source: Rummagene, which extracts columns of genes from supplementary tables. Genes are given as human symbols even where the study used another organism, and not in the table's order.

Column: 109_2023_2369_MOESM6_ESM.xlsx-Sheet1-Supplementary_Table_1_Sequence_of_qPCR_primers
Caption: Supplementary file6 (XLSX 9 KB)
Genes (8): ABCA4 ABCC2 ABCC3 ABCG4 ALDH1A1 ALDH1B1 ALDH1L2 ALDH2
